Paper: PMC12819559
Source: Rummagene, which extracts columns of genes from supplementary tables. Genes are given as human symbols even where the study used another organism, and not in the table's order.

Column: 10238_2025_Article_2000.nxml-Table_3-Gene
Genes (18): ANXA3, ANXA5, C6orf58, CA1, CCL28, CEACAM8, GNAS, HTN1, MCFD2, MGP, MIF, MUC19, PRH1, PSMB6, S100A7, SPRR2A, TGM3, TMEM62

Column: 10238_2025_Article_2000.nxml-Table_4-Gene
Genes (14): ADGRG3, CDK11A, DCTPP1, H4C1, LBR, MATCAP1, MIER3, MSN, PDK3, PTX3, RPS11, RPS13, SBSN, SRPK1

Column: 10238_2025_Article_2000.nxml-Table_5-Gene
Genes (5): C4B, CAMK2D, LRRC59, PDLIM5, SPRR2A
